Paper: PMC10921447
Source: Rummagene, which extracts columns of genes from supplementary tables. Genes are given as human symbols even where the study used another organism, and not in the table's order.

Column: med-2024-0909.nxml-Table_5-Number; med-2024-0909.nxml-Table_6-Rank
Genes (14): CENPX C9 MAB21L3 C6 C7 DIO2 C2 UBA7 C3 C12orf57 C4A DIO3 C5 ACKR2
